Paper: PMC6341096
Gene lists read by software from the paper's tables and supplementary files (Rummagene). Names were converted to human gene symbols, whatever the organism studied; row order is not kept.

Column: 41398_2018_355_MOESM1_ESM.csv--Kuan_et_al_2017_results_on_whole_blood_gene_exon_count_discovery_cohort_of_N_195; 41398_2018_355_MOESM1_ESM.csv--CD4T; 41398_2018_355_MOESM1_ESM.csv--CD8T; 41398_2018_355_MOESM1_ESM.csv--Monocytes; 41398_2018_355_MOESM1_ESM.csv--B-cells; and 2 more
Caption: Supplementary Table 6
Genes (93): ABHD17A, AGFG1, AKAP13, AP1G1, ARID2, ARL6IP4, ARMC2, ARPC3, B3GALT4, BTBD7, CCDC28A, CCDC85B, CD163, CEP350, CIRBP, CMTM2, CNBP, CNOT1, CYB561A3, DPYD, DSN1, EPG5, FARSA, FGD4, FNDC3A, GMFG, GRB10, H1-10, H1-4, H3-5, H4C16, HEATR5B, HOOK3, IER2, IKZF3, INO80D, KIDINS220, L3MBTL3, LATS1, LFNG, LRRC8C, LTB, MARCHF1, MAT2A, MED1, MED14, MRTO4, MYCBP2, NBPF10, NCKAP1L, NCOA3, NCOR1, NDUFA1, NF1, NFAT5, NFYA, NSD1, NUFIP2, OMG, PBRM1, PCNX1, PDK3, PHIP, PIAS1, PLXDC2, POLR2G, PPP1R21, PSMB1, PXK, SEC24A, SET, SETD7, SMG1, SNRPD1, SOS1, STRN, STT3A, TAOK1, TMSB10, TNPO3, TRAF6, TRAPPC6A, TRIR, TRPS1, TSTD1, TUT1, UBE4A, UBN2, UBXN7, VCAN, ZC3H11A, ZMAT3, ZNF428

Column: 41398_2018_355_MOESM2_ESM.docx-2-Hub_Gene
Caption: Supplementary Methods
Genes (10): ADAMTS5, C10orf88, CLEC5A, DAXX, FSD1, GTF2B, MAPK8IP3, MOB1A, PACC1, SEPTIN7
